Paper: PMC7029088
Gene lists read by software from the paper's tables and supplementary files (Rummagene). Names were converted to human gene symbols, whatever the organism studied; row order is not kept.

Column: ECE3-10-1299-s002.docx-0-Designation
Caption: beta' from the gDNA using the manually designed gene‐specific primers described below (see Appendix **2**)  Click here for additional data file
Genes (6): CD1D F2 ATP5PF CD1A F3 F5
